Paper: PMC4551903
Gene lists read by software from the paper's tables and supplementary files (Rummagene). Names were converted to human gene symbols, whatever the organism studied; row order is not kept.

Column: elife08467s001.xls-pvalue_MG132-gene
Caption: e−7 lay in genes encoding subunits of the proteasome 19S regulatory complex (Figure 1B,C; **Supplementary file 1**)  KBM7 screening hits for MG132 and bortezomib, insertions and p-values.DOI: http://dx.doi.org/10.7554/eLife.08467.016
Genes (632): AARSD1 ABCC1 ABHD14B ABR ACVR1 ADAM28 ADAMTS14 ADAR ADGRG1 ADGRG3 AFG2A AGO3 AGPAT3 AGPAT4 AHI1 AHRR AIF1 AKAP13 AKNA ALPK3 ANGPT1 ANGPT2 ANKRD11 ANKRD40CL ANP32A ANXA3 APBB1IP APPL1 ARF3 ARFRP1 ARHGAP17 ARHGAP25 ARHGAP27 ARHGEF2 ARHGEF3 ARHGEF6 ARID5B ARMC2 ARRB1 ASAH1 ASB7 ASPH ASTN2 ATF4 ATF5 ATF7IP ATP10A ATP2B2 ATP5F1A ATP6V1B2 ATP8B4 ATXN1 BAALC BAZ2B BCAT1 BCKDHA BCL2 BCL6 BCOR BHLHE40 BIRC6 BLM BRD2 BTD C10orf105 C16orf86 C1QBP CA11 CAAP1 CABCOCO1 CACNA1C CALN1 CAMK2G CAMSAP1 CAP1 CARD8 CASP8 CASR CCDC106 CCDC14 CCDC59 CD101 CD33 CD4 CD53 CD82 CD86 CD9 CDH23 CDH8 CDKN1B CELF2 CFAP418 CGREF1 CHD3 CHD9 CHLSN CHMP4B CHRDL1 CHRM3 CIAO2A CIB3 CLIC4 CLN3 CLPTM1L CNOT1 CNR2 COL15A1 COL25A1 COMMD4 COPS7A CORO1C CPA6 CRLF3 CRTC3 CRYM CSK CSNK1G1 CSNK1G3 CTCF CTNNBL1 CTNS CTTNBP2NL CUX1 CXXC5 CXorf65 CYB561 CYRIA CYTH1 CYTH4 DAG1 DAPK1 DCAF7 DCAKD DCUN1D4 DDB2 DDX31 DDX60L DENND10 DENND4A DGKZ DHRS12 DHX9 DIP2B DIPK2A DLG2 DLGAP1 DMD DNAAF5 DNAJC2 DNAJC7 DOCK11 DOCK8 DPH5 DPY19L2 DUSP6 DYRK1A DZIP3 EBAG9 EEF1B2 EEIG1 EHBP1L1 EIF4B EIF4EBP1 EIF4G3 ELF1 ELF4 ELOVL7 ENOPH1 EPB41L3 ERG ERGIC1 ERI1 ERMARD ESAM ESCO1 ESYT2 ETV6 EVI2A EVI2B EVL EXD3 EXOSC10 FAM111A FAM117A FAM120C FAM13A FAM20B FAM227B FAR2 FASTK FBL FBXL22 FBXW8 FGF6 FKBP5 FKBP8 FLNB FLVCR2 FMNL1 FMNL3 FMR1 FNBP1 FNTB FOXJ2 FOXK2 FOXN3 FOXO4 FOXP1 FRY FUT4 FYB1 G6PD GAB2 GAB3 GALNT2 GALNT8 GALT GAS7 GHR GIT2 GLYAT GMFG GNA12 GNAQ GNG7 GOLGA3 GPC5 GRIK1 GRK2 GRK7 GSAP GSG1 GTF2H1 GTF3C2 GUCY1A1 HARS2 HDAC7 HEBP2 HIKESHI HMGN3 HNRNPF HNRNPL HORMAD2 HOXA7 HPCAL1 HS3ST4 HUWE1 HYAL1 IFIT2 IKZF1 IL16 IL1RAP ILK INPP4B INPP5B INPP5D INTS6L IRAG2 IRF5 ITGA3 JARID2 KARS1 KCNH7 KCNN4 KCTD18 KIAA0319L KIF16B KLF13 KLF16 KSR1 LAMA3 LEMD3 LETM2 LIMD1 LIN28B LINGO3 LIPC LKAAEAR1 LONRF1 LOXL3 LRP8 LRRC14 LRRC24 LRRC58 LRRC8B LRSAM1 LSM12 LST1 LUZP2 LY86 LYRM1 LYRM2 M1AP MACC1 MACF1 MAK16 MALT1 MAML3 MAP2K5 MAP3K20 MAP3K5 MAP4 MAST4 MASTL MAX MBP MCC MCPH1 MECOM MIDEAS MIER2 MIP MLC1 MPP1 MPP7 MPZL3 MRC2 MRFAP1L1 MRPL14 MRPL15 MRPL50 MSRA MTCL2 MTG1 MTMR9 MUC1 MUC4 MYB MYLK MYO18A MYO1D MYOM1 NACA NBEAL2 NCAM2 NCBP2 NCK2 NDUFB7 NDUFC1 NECAP2 NECTIN2 NEGR1 NF1 NFATC2 NFE2 NFIC NFIL3 NIF3L1 NIFK NIP7 NLN NOP14 NPAT NR6A1 NREP NSMCE1 NUP210 OPA3 OSBPL9 P2RY12 PALS1 PAQR5 PARP8 PARVG PCYOX1 PDP1 PFKP PGAP3 PGBD4 PGGT1B PHF19 PHKB PHLPP1 PIK3CG PIP4K2A PIWIL3 PLA2G6 PLEKHA2 PML PMP22 PNKD POC1A POLD4 POLR1A PPCDC PPM1A PPP1R27 PPP2R5C PPRC1 PRAG1 PRDM8 PRDX2 PRDX5 PRIM1 PRIM2 PRKAG2 PRKCB PRR5L PRUNE2 PSMC2 PSMC3 PSMC4 PSMC5 PSMC6 PSMD1 PSMD12 PSMD2 PSMD6 PSMD7 PTK2B PTPA PTPN1 PTPRCAP PXN PYCR3 QTGAL QTRT1 R3HDM1 RAB2A RAB31 RAC2 RALGAPA2 RAPGEF1 RASSF2 RBM39 RBMS1 RBPMS RCBTB2 RCL1 REXO1 RFX2 RGS17 RHOG RHPN1 RNF125 RNF157 RNF170 RNF44 RNLS RP1L1 RPL36A RPL39 RPS11 RPTOR RRM1 RRS1 RSAD2 RSPRY1 RTRAF RUNX1 S1PR4 SCPEP1 SDHAF3 SEC61A1 SELPLG SENP6 SEPHS1 SEPTIN6 SETD9 SETDB2 SH2B3 SH3BP2 SIGIRR SIPA1L3 SIT1 SKP1 SLC12A6 SLC29A1 SLC39A1 SLC39A11 SLC39A13 SLC44A2 SLC66A1 SLC9A1 SLC9A7 SLCO4A1 SLIRP SLX4IP SMAD7 SMARCC1 SMARCE1 SMG6 SMO SNAI3 SNAPC1 SNRPB2 SNX29 SPAG7 SPATC1L SPIDR SPINT2 SPMIP6 SPTBN1 SPTLC2 SSH2 ST3GAL1 ST3GAL2 ST3GAL5 ST3GAL6 ST7L STAG2 STARD8 STAT3 STAT4 STAT5A STING1 STK10 STK11 STX16 SV2B SWAP70 SYCE2 TAF1 TAF9B TASL TATDN1 TBC1D14 TBC1D2B TBC1D5 TCERG1 TCTA TEC TERF1 TEX261 TFEB TG TGFB3 TGFBR1 THAP7 TIA1 TICAM1 TIGD1 TIMMDC1 TIMP2 TK2 TLN1 TM7SF3 TM9SF1 TM9SF2 TMBIM4 TMEM156 TMEM164 TMEM175 TMLHE TMTC2 TNFSF13 TOR1AIP2 TOX TPH1 TRANK1 TRAPPC12 TRAPPC6A TRIM2 TRIM22 TRIO TRMT1 TSLIG1 TSPAN14 TSPAN15 TSR1 TTC9 TTLL1 TUBGCP3 TXNDC15 TXNL4B TYROBP UBE2L3 UBE4B UBXN11 UNC13C UNC79 UQCC3 USF1 USP12 USP13 USP14 USP3 USP43 VAMP8 VASP VAV1 VMP1 VSIG10 VTA1 WBP1L WDR7 WDR74 WDR82 WHAMM WIPF1 WT1 XPNPEP3 XXYLT1 XYLT1 YBX2 YIF1A YWHAE ZBTB20 ZBTB37 ZC3H13 ZC3H3 ZC3H4 ZCCHC2 ZCCHC3 ZDHHC14 ZFHX3 ZMIZ1 ZMYND11 ZMYND8 ZNF10 ZNF114 ZNF121 ZNF148 ZNF326 ZNF362 ZNF366 ZNF397 ZNF420 ZNF425 ZNF445 ZNF490 ZNF516 ZNF521 ZNF566 ZNF609 ZNF689 ZNF74 ZNF827 ZNF839 ZNRF1 ZP3

Column: elife08467s001.xls-pvalue_Velcade-gene
Genes (383): ABCC1 ABI1 ACACA ACAP1 ADHFE1 AGBL1 AHI1 AHRR AKAP11 AKIP1 ALDH9A1 ALKBH3 AMN1 ANGPT1 ANKRD34A ANKRD40CL ANKS1A AOPEP AP2B1 ARAP1 ARHGAP44 ARHGEF2 ARHGEF6 ARIH1 ARMC2 ARMH1 AS3MT ASIC2 ATF7IP ATIC ATN1 ATP5F1E AVPR1B BAG2 BAZ1A BEX3 BHLHE40 BICC1 BMPR1A C10orf105 C1orf226 C2orf42 C9orf85 CABCOCO1 CALN1 CAMK2G CAMSAP1 CAP1 CAPN11 CAPN2 CARD6 CBR3 CCDC47 CCNB1IP1 CD109 CDH23 CEP250 CEP85L CETP CHST14 CKAP2 CLN6 CLPB CMC1 CMSS1 COL23A1 CPA2 CRADD CREB3L2 CRTC2 CRTC3 CSK CTSH CXorf58 CYRIA CYTH1 CYTH4 DCAF12 DCAKD DDX41 DGKG DIAPH1 DLGAP1 DMD DNAAF5 DNAJC5B DNMT3B DOCK11 DOCK5 DOCK8 DPY19L3 DRC7 EEF1B2 EFCAB7 EFHC2 EIF4EBP1 EIF4G3 ELOVL7 EMG1 EPS8 ERGIC1 ERP44 ESAM ETV6 EVI2A EVI2B EVL FAM117A FAM78A FARSA FBP1 FBXL22 FBXO21 FGD4 FGF12 FLAD1 FMNL1 FNIP1 FOXO4 FRAT1 FRY FSTL5 FTSJ3 GANAB GART GATAD2A GGT1 GIN1 GLG1 GNAQ GNG7 GPC3 GRK2 GRXCR2 GSTO2 GUCY1A1 HCST HDGF HECW2 HERC4 HLCS HMGA1 HNRNPL HSD17B11 HUWE1 IGF1R IL16 IL1B IL2RA ILRUN INKA1 INPP4B INTS6 IREB2 IRGM KAZN KCNN4 KDM2A KDM5B KHDRBS2 LAPTM4B LARP1 LATS2 LCP1 LDLRAD4 LEMD3 LHPP LMO2 LNP1 LONRF1 LPXN LRIG1 LSAMP LSM4 LTB4R LUZP2 M1AP MAD1L1 MAK16 MAML3 MAP2 MAPKBP1 MARCHF1 MARCHF3 MBP MCM2 MCM6 MCU MDC1 MDFIC MED12L MEGF6 MEI1 MEIS2 METTL3 MILR1 MLC1 MMP24 MPDU1 MPZL3 MS4A7 MTHFD1 MTMR11 MYB MYCBP2 NAA25 NARS2 NBN NEGR1 NFAT5 NFATC2 NFIC NIBAN1 NKD1 NLK NPRL3 NR6A1 NSD2 NUDT3 OGFOD2 OGT OSBPL8 OTOGL PAN3 PAOX PARP8 PARVB PDE3A PDE9A PEDS1 PEDS1-UBE2V1 PGGT1B PHKB PHLPP1 PIK3AP1 PIK3CG PIWIL3 PLAC8 PLCB3 PLCG2 PLCH1 PLEKHB2 PLEKHF2 PLEKHG4B POC1A PPIF PRKCB PRR5L PRTG PRUNE2 PRX PSD4 PSMC3 PSMC4 PSMC5 PSMC6 PSMD1 PSMD12 PSMD2 PSMD7 PTBP2 PTK2B PTPA PTPN6 PTPRC PTPRO PXN RAB31 RAD54B RAI1 RALGAPA2 RAP1A RBM28 RBM33 RCBTB1 RENBP RFX2 RGS9 RNASEH2B RNASET2 RNF216 RNF220 RPL24 RPRD1B RPTOR S100A6 S1PR4 SAFB SAMSN1 SCHIP1 SELENOW SELPLG SEPTIN6 SH3BP2 SHLD1 SLC17A1 SLC20A2 SLC50A1 SLIRP SMAD7 SMARCE1 SMG5 SMG6 SMYD3 SPIDR SPINT2 SPPL2B SPRED2 SPTBN1 SPTLC2 SRSF8 SSH1 SSH2 ST18 ST6GALNAC1 ST8SIA4 STARD8 STAT4 STAT5B SWAP70 TAF4B TBC1D2B TBC1D4 TESC THUMPD2 TM9SF2 TMC6 TMEM132D TMEM156 TMEM216 TMEM51 TMEM63C TMEM69 TMLHE TMPRSS4 TMTC2 TOX TPST1 TRERF1 TRIM22 TRIM65 TSPAN14 TSPAN15 TSPAN16 TTI2 TXNRD2 TYMP UBE2M UBR2 VPS26C VPS45 VWA3B WBP1L WBP2 WDR17 WIPF1 WT1 XIAP XPNPEP2 XPO7 XXYLT1 YTHDF2 ZBTB1 ZBTB20 ZBTB24 ZC3H4 ZC3H6 ZDHHC14 ZGLP1 ZIK1 ZMIZ1 ZMYND8 ZNF10 ZNF107 ZNF114 ZNF335 ZNF385A ZNF425 ZNF521 ZNF668 ZNF704 ZNF708 ZNRF1

Column: elife08467s003.xlsx-6_Groups-GENE
Caption: the ribosome (gene set enrichment analysis false discovery rate [FDR] q-value = 4.0 e−22) (**Supplementary file 3**)  RNA-seq analysis.DOI: http://dx.doi.org/10.7554/eLife.08467.018
Genes (2161): A2M AAK1 ABCA1 ABCA7 ABCB1 ABCB6 ABCB9 ABCC2 ABCC5 ABHD10 ABHD11 ABHD14B ABHD3 ABHD4 ABLIM3 ABRAXAS1 ABRAXAS2 ACAA1 ACACB ACADSB ACADVL ACAP3 ACAT2 ACBD4 ACOT1 ACOT11 ACOT2 ACSF2 ACSL1 ACSL4 ACSM2A ACSM2B ACTA1 ACTR6 ACY3 ADAM17 ADAM9 ADAMTSL2 ADAMTSL4 ADH4 ADH6 ADISSP ADM2 ADPRM ADRA2C ADRM1 ADSS1 AFMID AGFG2 AGMAT AGPAT1 AGPAT2 AGR2 AGRN AGT AGTR1 AGXT AHNAK AHR AHSA1 AHSG AIF1 AIF1L AIFM3 AK4 AKAP1 AKAP12 AKAP8L AKNA AKR1A1 AKR1B10 AKR1C1 AKR1C2 AKR1C3 AKR1D1 AKR7A2 ALDH16A1 ALDH18A1 ALDH1B1 ALDH1L1 ALDH3B1 ALDH5A1 ALDH7A1 ALDH8A1 ALDOC ALKBH6 ALOX5AP ALS2 AMDHD2 AMER1 AMPD3 ANAPC11 ANGPTL1 ANGPTL2 ANGPTL4 ANKEF1 ANKRD1 ANKRD37 ANKRD39 ANKRD65 ANLN ANPEP ANTKMT ANTXR1 ANXA2 ANXA3 ANXA4 ANXA7 ANXA9 AOC3 AP1S1 AP4B1 AP5Z1 APCDD1 APOA1 APOA4 APOA5 APOBEC3C APOC3 APOF APOH APOM AQP11 AQP3 AQP8 ARG1 ARG2 ARHGAP11A ARHGAP18 ARHGAP45 ARHGEF2 ARHGEF3 ARHGEF39 ARHGEF40 ARID3B ARK2N ARL4D ARL6IP1 ARL8A ARL8B ARLN ARRDC4 ARSG ASAP1 ASB13 ASB4 ASB9 ASF1A ASF1B ASGR1 ASIC1 ASNS ASPM ASPNAT ASPSCR1 ASRGL1 ATAD2 ATAD5 ATF3 ATG14 ATG2A ATG4A ATG9B ATOSA ATOSB ATP10A ATP5MC1 ATP5ME ATP6V0D2 ATP6V0E2 ATP6V1D ATP6V1E1 ATP6V1H ATP8B3 AUNIP AURKA AURKB B4GALNT1 B4GALNT4 B4GALT2 B9D1 BAAT BACH1 BAG2 BAG3 BAIAP2L1 BATF BBC3 BBS2 BBS4 BCAM BCAN BCAS1 BCAT2 BCKDHB BCL2A1 BCL2L12 BCL2L13 BCL7C BCOR BEX2 BEX3 BHLHE40 BHMT BHMT2 BICC1 BICDL1 BIN1 BIRC5 BIRC7 BLMH BLOC1S2 BLVRB BLZF1 BMERB1 BMF BMP4 BNIP1 BOLA3 BPHL BPIFB2 BRAP BRCA1 BRF2 BRIP1 BTBD19 BTBD2 BTG3 BTN2A2 BUB1 C11orf71 C11orf96 C16orf95 C18orf54 C19orf33 C1GALT1 C1S C1orf115 C1orf159 C1orf210 C2 C20orf204 C21orf58 C2CD2L C2CD5 C2orf72 C3orf70 C4BPA C4orf46 C5 C5AR1 C6orf47 C8A C8B C8G C8orf58 C9orf40 C9orf72 C9orf85 CA12 CA14 CA9 CABLES2 CADM1 CADPS2 CALCOCO1 CALCOCO2 CALM3 CAMK2G CAMK2N1 CAMLG CAP2 CAPG CAPN2 CAPN3 CARD19 CARS1 CASP4 CAVIN1 CAVIN2 CBX1 CBX2 CBX8 CC2D1B CCDC122 CCDC159 CCDC163 CCDC183 CCDC28B CCDC32 CCDC34 CCDC77 CCDC85B CCDC85C CCDC91 CCL20 CCL26 CCN1 CCN2 CCNA2 CCNB1 CCNB2 CCNC CCND1 CCNF CCNK CCR6 CCSAP CCSER2 CD14 CD22 CD24 CD248 CD320 CD55 CD58 CD7 CD74 CD9 CDA CDC20 CDC25A CDC25C CDC37L1 CDC42EP2 CDC42EP4 CDC42EP5 CDC42SE1 CDC45 CDC6 CDCA2 CDCA3 CDCA4 CDCA5 CDCA7 CDCA7L CDCA8 CDH1 CDHR2 CDK1 CDK2 CDK5 CDKN1A CDKN2C CDKN3 CDR2L CDT1 CEACAM1 CEACAM20 CEBPA CEBPD CELSR2 CEMIP CEMP1 CENATAC CENPA CENPE CENPF CENPI CENPK CENPM CENPN CENPO CENPT CENPU CENPV CENPW CEP126 CEP170B CEP290 CEP55 CEP78 CERS1 CES3 CETN2 CFAP410 CFB CGN CGNL1 CGREF1 CGRRF1 CHADL CHAF1A CHAF1B CHCHD6 CHDH CHEK2 CHIC2 CHMP1B CHMP5 CHN2 CHORDC1 CHPF CHRDL2 CHST13 CHST14 CHST15 CHST9 CHTF18 CIP2A CISD3 CITED2 CITED4 CKAP2L CKB CKS1B CLCF1 CLDN11 CLDN14 CLDN19 CLDN2 CLDN4 CLDN6 CLGN CLIC3 CLIP1 CLIP2 CLK1 CLK3 CLN6 CLSPN CLTB CNN1 CNP CNTNAP1 COA8 COL18A1 COL26A1 COL2A1 COL6A2 COL9A3 COLGALT2 COMMD10 COPS2 COTL1 COX18 CP CPAP CPB2 CPLX1 CPLX2 CPN1 CPOX CRACR2B CREB3L2 CREB3L3 CRELD2 CRIP1 CRIP2 CRIP3 CRLF1 CRLS1 CRTC2 CRYAA CRYAB CRYBA2 CRYL1 CSDC2 CSGALNACT2 CSNK2A2 CSRP2 CST3 CSTA CSTB CTDSP1 CTDSPL CTF1 CTH CTHRC1 CTNNBIP1 CTSB CTSC CTSD CTSH CTSL CTSV CXCL8 CXXC5 CYB5A CYB5R1 CYBA CYGB CYLD CYP19A1 CYP24A1 CYP2D6 CYP2S1 CYP2W1 CYP3A43 CYP3A5 CYP4F11 CYP8B1 CYSRT1 CYTH2 CZIB D2HGDH DAB2IP DAGLB DAP3 DAPK3 DBI DBP DCBLD1 DCDC2 DCK DCLRE1B DCPS DCTN2 DCTN4 DCTPP1 DCXR DDB2 DDC DDIT3 DDO DDX27 DEDD2 DEK DENND5A DEPDC1 DEPDC1B DEPP1 DGAT1 DGAT2 DGKG DGKK DHCR24 DHCR7 DHDDS DHFR DHRS11 DHRS2 DHX33 DIAPH3 DIO1 DIXDC1 DKK1 DLGAP5 DLK1 DLK2 DMAC1 DMGDH DNAH17 DNAJA1 DNAJB1 DNAJB11 DNAJB2 DNAJB4 DNAJB6 DNAJB9 DNAJC12 DNAJC18 DNAJC2 DNAJC3 DNAJC4 DNAJC9 DNM1 DNPH1 DNTTIP2 DOK1 DOK6 DPEP1 DPM3 DPP4 DPYSL2 DQX1 DRC4 DSCC1 DSN1 DST DTL DTX4 DTYMK DUS3L DUSP1 DUSP5 DUSP6 DUSP7 DUSP9 DUT DYNC1H1 DYNC1LI1 DYNC2I2 E2F1 E2F2 E2F7 E2F8 EAPP EBP ECH1 ECPAS ECT2 EDC3 EDN1 EEF1A2 EEF2K EFCAB11 EFCAB7 EFNA1 EFNA2 EFNA3 EGF EGLN3 EHMT2 EID1 EIF1 EIF2AK2 EIF4E3 EIF5 ELF4 ELOVL6 ELP5 EMC3 EMC7 EME1 EMILIN1 EML4 EMP2 EMP3 ENC1 ENDOD1 ENDOG ENO3 ENPP2 ENPP3 ENTPD2 EPB41L2 EPDR1 EPHA1 EPHX2 EPO EPOP ERBB3 ERCC6L ERGIC1 ERN1 ERO1B ERP27 ERP44 ESAM ESCO2 ESPL1 ESPN ETFB ETHE1 ETNK2 ETV4 EVC EXO1 EXOC3L4 EXOSC2 EXOSC6 F12 FABP1 FABP5 FADS2 FADS3 FAF2 FAM107B FAM110A FAM111B FAM13B FAM169A FAM171A1 FAM171A2 FAM20A FAM20C FAM219A FAM222A FAM241B FAM3B FAM43A FANCA FANCD2 FANCG FANCI FASN FAXDC2 FBLIM1 FBP1 FBXL15 FBXO2 FBXO30 FBXO36 FBXO4 FBXO42 FBXO43 FBXO5 FEN1 FERMT1 FETUB FGF11 FGFBP3 FGFR1 FGFR3 FGFR4 FGGY FGL1 FHIT FHL3 FIGNL1 FIRRM FKBP10 FKBP11 FKBP1B FKBP7 FLRT3 FLYWCH1 FMO5 FNDC10 FNDC4 FNIP2 FNTA FOS FOSL1 FOXC1 FOXM1 FOXRED1 FOXRED2 FRAS1 FRAT2 FREM1 FRMD3 FUT6 FXN FXR1 FXR2 FXYD1 FZD4 G6PC1 G6PD GAB2 GABARAPL1 GADD45A GALE GALK1 GAMT GASK1B GAST GATD1 GATD3 GBA1 GBP2 GCAT GCHFR GCKR GCLC GCLM GCNT2 GCNT3 GDF15 GDPD5 GEMIN4 GFOD1 GHITM GINS1 GINS2 GINS3 GINS4 GIPC2 GJB1 GJC2 GKAP1 GLA GLB1L GLCE GLDC GLIPR1 GLRX3 GLRX5 GLUD1 GLUD2 GLYCTK GM2A GMCL1 GMDS GNA13 GNG4 GNG7 GNMT GOLIM4 GPATCH2L GPATCH3 GPD1 GPER1 GPHA2 GPI GPNMB GPR160 GPRIN1 GPSM2 GPX2 GPX3 GREB1 GRIN2D GSN GSR GSTA1 GSTA2 GSTK1 GTF3C3 GTF3C5 GTPBP2 GTPBP3 GTSE1 GXYLT2 H1-2 H1-4 H1-5 H2AC11 H2AC13 H2AC14 H2AC15 H2AC17 H2AC20 H2AC4 H2AC8 H2AX H2AZ1 H2AZ2 H2BC11 H2BC13 H2BC14 H2BC17 H2BC18 H2BC3 H2BC5 H3C10 H3C13 H3C2 H3C3 H4C1 H4C16 H4C2 H4C3 H4C5 H4C8 H6PD HAAO HACL1 HADH HAGHL HAL HAPSTR1 HASPIN HAUS5 HAUS7 HAVCR1 HBEGF HBP1 HBQ1 HCAR1 HCFC1R1 HELLS HEPACAM HEPN1 HERPUD1 HES6 HEY1 HGS HHEX HHIPL2 HIBADH HILPDA HINFP HJURP HK1 HK2 HKDC1 HLF HMGA2 HMGB1 HMGB2 HMGB3 HMGCR HMGCS1 HMGCS2 HMGN2 HMGN3 HOGA1 HOXA3 HOXD1 HP HPD HPN HPR HPX HRC HS3ST3B1 HS6ST1 HSD11B2 HSD17B2 HSD17B8 HSD3B7 HSF2 HSP90AA1 HSP90AB1 HSPA13 HSPA1A HSPA1B HSPA4 HSPA4L HSPA5 HSPA6 HSPA8 HSPB1 HSPB8 HSPD1 HSPG2 HSPH1 HYAL2 HYOU1 ICAM3 ICAM4 ICAM5 ID1 ID2 IDE IDH2 IDNK IER5 IER5L IFFO2 IFI27L2 IFI30 IFIT2 IFITM1 IFITM2 IFRD1 IGDCC3 IGF2R IGFBP2 IGFBP3 IGFBP4 IGHMBP2 IGSF1 IKZF5 IL11 IL15RA IL17B IL17RE IL18 IL1R1 IL1RAP IL22RA1 IL6R IMP3 IMPA2 INCENP INHA INHBE IQCB1 IQGAP1 IQGAP2 IQGAP3 IRX3 ISG20 ISM1 ISM2 ISOC2 ITGA3 ITGAV ITGB2 ITIH1 ITIH5 ITPKC ITPR3 IVNS1ABP JAG1 JMJD6 JMY JUN KANK1 KANK4 KATNIP KAZALD1 KAZN KCMF1 KCNJ10 KCNK3 KCNMB3 KCTD20 KCTD9 KDF1 KDM6B KHK KIAA0319 KIAA1143 KIAA1217 KIAA2013 KIF11 KIF12 KIF14 KIF15 KIF18B KIF1B KIF20A KIF21A KIF22 KIF23 KIF2C KIF4A KIFC1 KISS1R KITLG KIZ KLB KLC4 KLF6 KLHDC7B KLHL14 KLHL21 KLHL24 KNG1 KPNA4 KPNA7 KREMEN2 KRTAP3-1 KRTAP5-7 KYAT1 KYNU LAIR2 LAMTOR4 LARP6 LCN15 LCN2 LCTL LDAF1 LDHA LDLR LDLRAD1 LEAP2 LEFTY1 LENG1 LEO1 LETMD1 LGALS2 LGR5 LHPP LIF LIG1 LIMA1 LIMD2 LIME1 LIMK1 LIMS2 LIN37 LIPC LIPH LIPT2 LMNB1 LMNB2 LMTK1 LOC391322 LOC728743 LONP1 LOX LOXL1 LPAR6 LPIN1 LRG1 LRMDA LRP10 LRP3 LRR1 LRRC3 LRRC45 LRRFIP2 LSM3 LSM4 LSM5 LSP1 LSS LTO1 LURAP1L LY6D LY6E LY6G5B LY96 LYAR LYPLAL1 LYZ LZTS2 MAB21L4 MACO1 MACROD1 MAD2L1 MADCAM1 MAFF MAFG MAFK MAGED1 MAGED2 MAGEH1 MAL2 MAML2 MAN2B1 MAOB MAP1A MAP1B MAP1LC3B MAP1LC3B2 MAP2K6 MAP3K14 MAP7D1 MAPK8IP2 MAPRE3 MARCKSL1 MARK3 MASP1 MASP2 MAT1A MATN3 MAZ MBD3 MBL2 MBNL2 MBNL3 MC1R MCAM MCEE MCF2L MCM10 MCM2 MCM3 MCM4 MCM5 MCM6 MCM7 MCM8 MCOLN1 MCRIP1 MCRIP2 MDM2 MECR MED10 MED15 MED31 MEGF6 MEIOB MELK METRN METRNL METTL22 METTL26 MFNG MFSD1 MFSD12 MGAT4A MGAT5 MGST1 MGST2 MIA2 MICA MICAL2 MICALL2 MICB MIF MIMS2 MIS18A MISP MIXL1 MKI67 MLLT11 MLST8 MMAB MMD MMP11 MMP14 MMP15 MND1 MNMIP1 MNX1 MOB2 MOCOS MOGAT2 MOSPD1 MPC1 MPI MPP1 MPP7 MPV17L MPZ MRPL16 MRPL17 MRTO4 MSRA MT1E MT1F MT1G MT1X MT2A MTBP MTFP1 MTFR2 MTSS1 MVD MXD1 MXD3 MYBL1 MYBL2 MYD88 MYH14 MYL5 MYL9 MYLK MYO15B MYORG MYRF MZT1 NAA25 NAALAD2 NAALADL1 NAB1 NAB2 NABP1 NABP2 NAGLU NAGS NAP1L2 NARS2 NAT14 NAT8 NATD1 NBAS NCAPD3 NCAPG NCAPG2 NCAPH NCAPH2 NCBP2 NCF2 NCMAP NDC1 NDC80 NDRG2 NDRG4 NDUFA3 NECAB3 NEDD9 NEIL3 NEK2 NEK6 NET1 NETO2 NEU4 NFE2 NFE2L3 NFKB2 NFKBIB NGFR NHERF2 NHLRC3 NHP2 NICOL1 NID1 NIPAL3 NIPSNAP1 NIPSNAP2 NKD1 NKIRAS1 NLRP1 NLRX1 NME4 NMI NMRK1 NOCT NOTUM NPAS1 NPC1 NPDC1 NPLOC4 NPTXR NPW NR2F1 NR2F2 NR2F6 NRARP NREP NRGN NRIP3 NRM NRP1 NRTN NSFL1C NSRP1 NT5DC2 NT5E NTHL1 NUDT1 NUDT15 NUDT18 NUDT8 NUF2 NUP210 NUP85 NUPR1 NUSAP1 OAF OAS1 OAS3 OASL OBSL1 ODAM ODR4 OGA OGDHL OIP5 OLFML3 ONECUT1 OPTN ORAI3 ORC6 ORM2 OSCAR OSER1 OSGIN1 OSMR OTUD7B OXER1 P2RY6 P3H3 P3H4 P4HA2 PABPC1L PACC1 PAEP PAFAH1B3 PAH PAK1 PALLD PALMD PANK1 PANX2 PAPSS1 PAQR4 PAQR7 PAQR8 PARD6A PARP10 PARP14 PARP2 PARP4 PASK PATJ PAXX PBK PCGF2 PCK1 PCLAF PCNA PCOLCE PCOLCE2 PCSK9 PCTP PCYT1A PCYT2 PDE4DIP PDE9A PDGFRB PDGFRL PDK1 PDLIM2 PDLIM3 PDZK1 PDZK1IP1 PEA15 PEBP1 PECR PEG10 PEX16 PEX6 PFAS PFDN4 PFKFB3 PFKFB4 PFKL PFN2 PGAM1 PGAM4 PGAP3 PGC PGM1 PGP PHF1 PHF19 PHPT1 PHTF1 PHYHD1 PI4K2A PIERCE1 PIF1 PIGV PIGW PIGZ PIK3AP1 PIK3C2B PIK3IP1 PIK3R1 PIK3R2 PIMREG PINK1 PIP4K2B PIP5K1B PIPOX PITHD1 PITPNC1 PKDCC PKIB PKLR PKMYT1 PKP4 PLA2G2A PLA2G4C PLAA PLAC8 PLD2 PLEKHB1 PLEKHB2 PLEKHH2 PLEKHM3 PLEKHO1 PLG PLK1 PLK2 PLK3 PLK4 PLLP PLP1 PLPPR1 PLRG1 PLXNB1 PNCK PNN PNPLA3 PNPLA8 PNRC1 POC1A POC5 PODXL2 POFUT4 POLA1 POLA2 POLD1 POLD3 POLD4 POLE POLE2 POLE3 POLQ POLR1G POLR2L POLR3C POLR3F POLR3H POLR3K POMP PON3 POP7 POU2AF1 POU2AF3 PPARGC1A PPDPF PPFIBP2 PPIH PPM1H PPP1R15A PPP1R1C PPP1R3C PPP1R3E PPP2CB PPP2R2C PRADC1 PRAP1 PRC1 PRDX4 PRKCZ PRMT2IP PROCR PRODH PRODH2 PROX1 PROZ PRPS2 PRR11 PRR22 PRR7 PRSS22 PRXL2B PSAP PSD4 PSMA1 PSMA3 PSMA4 PSMB1 PSMB10 PSMB2 PSMB3 PSMB4 PSMB7 PSMB9 PSMC1 PSMC2 PSMC3 PSMC3IP PSMC4 PSMC5 PSMC6 PSMD1 PSMD11 PSMD12 PSMD13 PSMD14 PSMD2 PSMD3 PSMD4 PSMD6 PSMD7 PSMD8 PSME4 PSRC1 PTGDR2 PTGR1 PTMS PTP4A3 PTPN18 PTPRH PTPRN2 PTPRU PTTG1 PXMP2 PXYLP1 PYCARD PYCR3 PYGO2 QRSL1 R3HDM1 RAB18 RAB20 RAB21 RAB26 RAB3GAP1 RAB42 RAB9A RABL6 RACGAP1 RAD51 RAD51AP1 RAD51C RAD54L RAMP2 RANBP1 RANBP10 RANBP9 RARG RARRES2 RASD1 RB1CC1 RBL1 RBM24 RBM47 RBM48 RBP1 RBP2 RBP5 RCL1 RCOR2 RDH12 RECQL4 REEP4 REEP6 RELB RELT RENBP REXO2 RFC2 RFC3 RFC4 RFC5 RGL1 RGS10 RHBDD3 RHBDF1 RHBDL1 RHBDL2 RHEB RHOBTB2 RHOQ RIGI RIOK3 RIPK2 RIPPLY3 RMI2 RNASEH2A RNASEH2C RNASET2 RND1 RNF128 RNF14 RNF144A RNF144B RNF208 RNF25 RNF26 RNF43 RNF6 ROBO4 ROM1 RORC RPA3 RPIA RPL7 RPS6KA3 RPS6KC1 RRAGC RRAS2 RRBP1 RRM2 RRP12 RRS1 RSAD1 RTCA RTKN2 RTL8C RTN4RL2 RUFY4 RUMY2 RUMY4 RUSC2 S100A1 S100A11 S100A3 S100A4 S100P SAC3D1 SACK1D SAMD1 SAMD10 SAMD4B SANBR SAPCD2 SARAF SARDH SBK3 SCARA3 SCFD2 SCGN SCN1B SCN9A SCNN1A SCPEP1 SCRN2 SCYL2 SDC1 SDCBP SDCCAG8 SDE2 SEL1L3 SELENOK SELENOP SEMA4G SEMA6B SEMA7A SERAC1 SERGEF SERINC1 SERINC3 SERPINA10 SERPINA11 SERPINA12 SERPINA3 SERPINA4 SERPINA5 SERPINA6 SERPINA7 SERPINB8 SERPINE1 SERPINE2 SERPINF2 SERPING1 SERPINI1 SESN2 SFN SFXN2 SGK1 SGK2 SGO1 SH2D4A SH2D5 SH3BGR SH3GLB1 SHBG SHC1 SHC2 SHCBP1 SHMT1 SIGMAR1 SIRT5 SIRT7 SIVA1 SIX5 SKA1 SKA3 SKP2 SLC10A5 SLC11A2 SLC12A6 SLC13A5 SLC16A13 SLC16A3 SLC16A5 SLC16A6 SLC17A2 SLC17A9 SLC19A1 SLC1A2 SLC22A31 SLC22A7 SLC23A1 SLC25A1 SLC25A10 SLC25A11 SLC25A18 SLC25A19 SLC25A23 SLC25A45 SLC25A47 SLC25A51 SLC26A11 SLC27A2 SLC27A3 SLC27A5 SLC28A1 SLC29A1 SLC29A4 SLC2A1 SLC2A10 SLC2A14 SLC2A2 SLC2A3 SLC2A4RG SLC30A10 SLC33A2 SLC35F6 SLC35G2 SLC36A4 SLC37A2 SLC37A4 SLC38A4 SLC38A5 SLC38A6 SLC38A7 SLC39A11 SLC39A5 SLC40A1 SLC41A2 SLC44A4 SLC46A1 SLC51A SLC51B SLC5A11 SLC5A9 SLC66A1 SLC67A1 SLC68A1 SLC6A14 SLC6A4 SLC6A6 SLC6A8 SLC7A11 SLC8B1 SLC9A1 SLCO2B1 SLCO4C1 SLF2 SLFN5 SLU7 SLX4IP SMAD6 SMAD9 SMARCD2 SMC2 SMC4 SMIM3 SMOC1 SMOX SMURF1 SMYD2 SMYD3 SNCG SNORC SNRNP25 SNX24 SOAT2 SOBP SOCS1 SOCS4 SOD1 SORBS1 SORBS2 SORBS3 SORCS2 SORL1 SORT1 SOWAHD SOX12 SOX9 SP5 SPAG1 SPAG4 SPAG5 SPAG9 SPARC SPATA20 SPATA33 SPC24 SPC25 SPDL1 SPIN4 SPINK1 SPIRE2 SPOPL SPP1 SPRY1 SPRY2 SPSB1 SPTLC3 SPX SQOR SQSTM1 SRARP SRD5A3 SRM SRSF1 SRSF7 SRXN1 SSBP4 SSC4D ST3GAL1 ST6GAL1 STAM STAT5A STIL STIP1 STK17A STK39 STMN3 STX12 STX1A STX3 SUGT1 SULF2 SULT1A1 SULT1E1 SUOX SUPT3H SUPT7L SUSD2 SUSD3 SUV39H1 SYF2 SYNE3 SYNJ1 SYNPO TACC3 TAF13 TAF15 TAF1D TAFA5 TAGLN TANGO2 TARBP1 TATDN1 TAX1BP1 TBC1D10A TBC1D15 TBC1D4 TBK1 TBX10 TCEA2 TCEA3 TCEAL8 TCF19 TCFL5 TCIM TCN2 TCOF1 TCP1 TCP11L2 TCTA TCTN3 TDP2 TEDC1 TEDC2 TEF TENT4B TEPSIN TES TESC TET1 TEX19 TFDP1 TFE3 TFF1 TFF3 TFR2 TFRC TGFB1 TGFB1I1 TGFBR3 TGM2 THEM6 THOC3 THRA TICRR TIMELESS TIMM8A TIMP3 TJP3 TK1 TKFC TLN2 TLX2 TM2D2 TM7SF2 TMA7 TMC6 TMCO6 TMED3 TMEM106A TMEM106C TMEM121 TMEM129 TMEM134 TMEM140 TMEM141 TMEM143 TMEM144 TMEM14A TMEM150A TMEM150B TMEM161A TMEM170B TMEM181 TMEM198 TMEM205 TMEM217 TMEM250 TMEM278 TMEM37 TMEM41B TMEM45A TMEM52 TMEM54 TMEM59 TMEM59L TMEM62 TMEM69 TMEM79 TMEM91 TMEM97 TMPO TMPRSS2 TMPRSS3 TMPRSS6 TMT1A TMX3 TNFAIP3 TNFRSF10A TNFRSF12A TNFRSF19 TNFSF10 TNFSF4 TNFSF9 TNKS TNNC1 TNNI2 TNNI3 TNRC18 TNS1 TNS4 TONSL TOP2A TOX3 TP53I13 TP53INP1 TPI1 TPM1 TPSG1 TPX2 TRA2A TRA2B TRAF3IP2 TRAFD1 TRAM2 TRAPPC2L TRAPPC6A TRAPPC6B TRIB3 TRIM2 TRIM50 TRIM54 TRIM65 TRIM71 TRIP13 TRIP4 TROAP TRPV2 TRPV3 TSPAN15 TSPAN4 TSPAN7 TSPAN8 TSPYL2 TTC1 TTC17 TTC39A TTC39B TTK TTR TTYH1 TTYH3 TUB TUBA1B TUBA4A TUBB1 TUBB2A TUBB2B TUBB4A TULP3 TUSC3 TXNDC17 TXNL1 TXNRD1 TYMS TYSND1 UBA7 UBB UBC UBD UBE2C UBE2D1 UBE2H UBE2T UBFD1 UBQLN1 UBR1 UBR2 UBR3 UBR4 UBTF UBXN1 UBXN4 UCHL1 UFD1 UGT2B10 UGT2B11 UHRF1 ULK1 UNC93A UNG UNKL UPK3A UPP1 UQCR10 UROC1 UROS USP14 USP18 USP47 VARS2 VASN VCP VEZT VGF VIL1 VIPAS39 VKORC1 VMP1 VNN1 VPS50 VRK1 VRK3 VSNL1 VWA1 VWA5A VWA7 WARS1 WBP2 WDHD1 WDR26 WDR4 WDR44 WDR45 WDR54 WDR62 WDR74 WDR83 WDR90 WFIKKN1 WNK2 WNK4 WRAP53 XRCC2 XRCC3 XXYLT1 XYLT2 YAP1 YPEL3 YPEL5 ZBTB12 ZBTB21 ZBTB43 ZCCHC2 ZCCHC4 ZCCHC7 ZER1 ZFAND2A ZFAND2B ZFAND3 ZFAND5 ZFP36 ZFP36L2 ZFX ZFYVE1 ZG16B ZKSCAN8 ZMYM5 ZNF165 ZNF222 ZNF227 ZNF233 ZNF277 ZNF280A ZNF337 ZNF362 ZNF367 ZNF37A ZNF385C ZNF395 ZNF428 ZNF433 ZNF473 ZNF517 ZNF554 ZNF556 ZNF580 ZNF581 ZNF614 ZNF684 ZNF746 ZNF771 ZNF792 ZNF823 ZNRF3 ZRSR2 ZSCAN26 ZSWIM4 ZSWIM6 ZWILCH ZWINT

Column: elife08467s002.xlsx-viral_plate-NCBI_Gene_ID
Caption: PSMB7, and PSMA3. Each gene was targeted separately using four different shRNAs (Figure 2A, **Supplementary file 2**)  Validation reagents: lentivirus clones, selected shRNAs, antibodies.DOI: http://dx.doi.org/10.7554/eLife.08467.017
Genes (20): ADRM1 PSMA3 PSMB5 PSMB7 PSMC3 PSMC5 PSMC6 PSMD10 PSMD11 PSMD12 PSMD13 PSMD14 PSMD2 PSMD3 PSMD4 PSMD5 PSMD6 PSMD7 PSMD8 PSMD9
